Paper: PMC11295111 (part 1 of 3)
Source: Rummagene, which extracts columns of genes from supplementary tables. Genes are given as human symbols even where the study used another organism, and not in the table's order.

Column: NIHMS2004230-supplement-Supplementary_Document_S1__Figures_S1_S6_and_Table_S1.pdf-5-Unnamed_1
Genes (8): ADIPOR1, ADRA1A, ADRA1D, ADRA2A, ADRA2C, ADRB1, ADRB2, LEPR

Column: NIHMS2004230-supplement-Supplementary_Document_S1__Figures_S1_S6_and_Table_S1.pdf-5-Unnamed_4
Genes (6): ALDH1A1, ALDH3B2, CAPS, CDK4, FOXJ1, PCNA

Column: NIHMS2004230-supplement-Supplementary_Document_S1__Figures_S1_S6_and_Table_S1.pdf-63-Patient
Genes (5): ACKR2, DIO2, ID1, MAB21L3, UBA7

Column: NIHMS2004230-supplement-Supplementary_Table_S8.xlsx-63_hormone_receptor_gene_marker-Gene
Genes (63): ADIPOR1, ADRA1A, ADRA1D, ADRA2A, ADRA2C, ADRB1, ADRB2, ADRB3, AGTR1, AMHR2, AR, AVPR2, CALCRL, CYSLTR1, CYSLTR2, EDNRA, EDNRB, EPOR, ESR1, ESR2, ESRRA, ESRRG, FPR2, GCGR, GHR, GIPR, GLP1R, IGF1R, INSR, LEPR, MC1R, NPR1, NPR2, NPR3, NR3C1, NR3C2, OPRD1, OXTR, PGR, PGRMC1, PRLR, PTGDR, PTGER1, PTGER2, PTGER3, PTGER4, PTGFR, PTGIR, PTH1R, RAMP1, RAMP2, RAMP3, RARA, RARB, RARG, RXFP1, SCTR, SSTR1, SSTR2, TBXA2R, VDR, VIPR1, VIPR2

Column: NIHMS2004230-supplement-Supplementary_Table_S2.xlsx-top_100_DEGs_of_cell_clusters-Gene
Genes (1003): A2M, ABCA10, ABCA6, ABCA8, ABCA9, ABCB1, ABCC9, ABHD5, ABI3BP, ABLIM1, ABRACL, ACAP1, ACKR3, ACSL4, ACTA2, ACTG1, ACTN1, ACTN4, ADAMTS1, ADAMTS4, ADAMTS5, ADAMTS9, ADAMTSL1, ADD3, ADGRE5, ADGRL3, ADGRL4, ADH1B, ADIRF, ADM, AFAP1L1, AFDN, AHCYL1, AHNAK2, AIF1, AK1, AKAP12, AKAP9, ALCAM, ALDH1A2, ALOX5, ALOX5AP, ANGPT1, ANGPT2, ANGPTL1, ANK2, ANKRD26, ANKRD28, ANKRD44, ANO1, ANXA1, ANXA2, ANXA4, AOX1, APBB1IP, APOD, APOLD1, AR, ARAP2, AREG, ARHGAP18, ARHGAP24, ARHGAP29, ARHGDIB, ARL15, ARL4A, ARL4C, ARL4D, ARL5B, ASAH1, ASPN, ASRGL1, ASS1, ATF3, ATP1A1, ATP1B1, ATP1B3, ATP2B1, AVPR1A, B2M, B3GALNT2, BACE2, BAG3, BANK1, BASP1, BCAM, BCHE, BCL10, BCL2A1, BEX4, BHLHE40, BHLHE41, BICC1, BICD1, BIRC3, BLCAP, BMP2K, BNC2, BTG3, C12orf75, C16orf89, C17orf58, C19orf33, C1QB, C1orf115, C1orf162, C3, C3AR1, C5AR1, C7, CA12, CACNA1D, CALCRL, CAMK2N1, CAMK4, CAPS, CARD16, CASQ2, CAV1, CAV2, CAVIN2, CCBE1, CCDC146, CCDC170, CCDC3, CCDC30, CCDC80, CCL2, CCL21, CCL3, CCL4, CCL5, CCND1, CCND2, CD14, CD163, CD2, CD24, CD247, CD248, CD34, CD36, CD37, CD3D, CD3E, CD3G, CD44, CD48, CD52, CD53, CD55, CD69, CD74, CD82, CD83, CD84, CD8A, CD9, CD93, CD96, CDC14A, CDC42EP3, CDC42SE2, CDH1, CDHR3, CDKN1A, CDKN1C, CEP126, CETN2, CFAP210, CFAP43, CFAP44, CFAP53, CFAP70, CFD, CFH, CHCHD10, CHGB, CHRDL1, CIB1, CITED2, CKB, CLDN1, CLDN3, CLDN4, CLEC2B, CLEC2D, CLU, CLXN, CMTM6, CMYA5, CNKSR3, CNN1, COBLL1, COL12A1, COL14A1, COL18A1, COL1A1, COL1A2, COL3A1, COLEC12, CORO1A, COTL1, CP, CPA3, CPE, CPEB4, CPM, CPVL, CRABP2, CREB5, CREM, CRIM1, CRIP2, CRISPLD2, CRTAM, CRYAB, CRYBG1, CSF1, CSF1R, CSRP2, CST3, CST7, CTNNAL1, CTSB, CTSC, CTSH, CTSK, CTSS, CTTNBP2NL, CXCL12, CXCL14, CXCL16, CXCL2, CXCL3, CXCL8, CXCR4, CYB5A, CYBA, CYCS, CYP1B1, CYSTM1, CYTIP, CYYR1, DAAM1, DAPL1, DCLK1, DCN, DDIT4, DHRS3, DKK3, DLC1, DMD, DMKN, DNAAF1, DNAAF11, DNAH11, DNAH12, DNAH6, DNAH7, DNAH9, DNAJA4, DNAJB1, DOCK10, DOCK8, DOCK9, DPP4, DPT, DPY30, DRC3, DRC9, DSE, DSP, DSTN, DTHD1, DUSP14, DUSP2, DUSP23, DUSP4, DUSP6, DYNC2H1, DYNLRB2, DYNLT1, EDIL3, EDN1, EDNRA, EDNRB, EFCAB10, EFHC1, EFNA5, EFNB2, EGR2, EGR3, EHF, EIF3M, ELF1, ELF3, ELK3, ELL2, EMB, EMCN, EMP1, EMX2, ENAH, ENG, ENO1, ENPP2, EPAS1, EPB41L2, EPCAM, ERG, ERGIC3, ERP27, ERRFI1, ESR1, ETS1, ETS2, EVI2B, EXPH5, EZR, F13A1, F3, F8, FABP5, FAM107A, FAM107B, FAM13C, FAM229B, FBN1, FBXO21, FBXO32, FBXW7, FCER1G, FGF7, FGL2, FHAD1, FHL2, FILIP1, FILIP1L, FLNA, FLNB, FLRT2, FLT1, FMO2, FMO3, FN1, FNIP2, FOLR1, FOXL2, FRMD4B, FRZB, FSCN1, FSTL1, FYB1, G0S2, GADD45A, GADD45B, GADD45G, GALNT3, GALNT6, GAS1, GAS6, GAS7, GATA6, GBP1, GEM, GFRA1, GIMAP4, GIMAP7, GJA1, GLUL, GMFG, GNA13, GNAQ, GNG11, GNG2, GPC3, GPM6A, GPNMB, GPR183, GPRC5A, GPRC5C, GRN, GSN, GSTP1, GTF2I, GUCY1A2, GZF1, GZMA, GZMK, H1-0, HAS2, HBA2, HBEGF, HCLS1, HCST, HEG1, HERPUD1, HES1, HGF, HIF1A, HINT1, HLA-B, HLA-DMB, HLA-DPA1, HLA-DPB1, HLA-DQA1, HLA-DQB1, HLA-DRA, HLA-DRB1, HLA-DRB5, HLA-E, HMGA1, HMGN1, HMGN3, HMGN5, HOMER1, HOXA7, HPGD, HPGDS, HSP90AA1, HSP90B1, HSPA1A, HSPA1B, HSPB1, HSPB8, HSPD1, HSPH1, HTRA3, HYDIN, ICAM1, ICAM2, ID1, ID2, ID3, ID4, IER2, IER3, IFI16, IFI27, IFI44L, IFI6, IFIT3, IFNG, IFT22, IFT25, IFT57, IGF1, IGF1R, IGF2BP2, IGFBP3, IGFBP5, IGFBP6, IGFBP7, IGSF10, IK, IKZF1, IKZF3, IL10RA, IL18, IL1B, IL1R1, IL2RG, IL32, IL33, IL6, IL7R, IMPDH2, INPP4B, INSIG1, INSR, IQGAP2, IRF8, IRS2, ISG15, ISG20, ITGA4, ITGA6, ITGA8, ITGB2, ITGB8, ITGBL1, ITIH5, ITK, ITM2A, ITM2C, ITPR2, JAG1, JAM2, JAML, JCAD, JCHAIN, JMJD1C, JUN, KCNAB1, KCNK6, KCNMA1, KCNN3, KCTD12, KDR, KIAA0319L, KIAA1217, KIF21A, KIF9, KLF5, KLF6, KLHL4, KLRB1, KLRD1, KRT18, KRT19, KRT7, KRT8, LAMA4, LAMB1, LAP3, LAPTM5, LAYN, LBH, LCP1, LDB2, LDLR, LEPR, LEPROTL1, LGMN, LIFR, LIMCH1, LIMS1, LMOD1, LONRF2, LPAR6, LPCAT2, LPP, LRRC17, LRRC23, LRRFIP1, LRRIQ1, LSP1, LTB, LTC4S, LUM, LXN, LYN, LYPD1, LYVE1, LYZ, MAF, MAFB, MAL2, MAN1A1, MAOB, MAP1B, MAP2K3, MAP3K8, MAPK10, MARCKS, MARCKSL1, MAST4, MATN2, MCAM, MCTP1, MDK, MECOM, MEDAG, MEF2C, MEIS2, METRNL, MGAT4A, MGLL, MGP, MGST1, MGST2, MIDN, MLF1, MLPH, MMP19, MMRN1, MNDA, MNS1, MORN2, MPP7, MPZL2, MS4A6A, MSLN, MSR1, MSX1, MT-ND4, MT1A, MT1E, MT1M, MT2A, MTHFD2, MTSS1, MX1, MYBL1, MYC, MYH10, MYH11, MYL9, MYLK, NABP1, NAMPT, NAV1, NCAM1, NCOA7, NEDD9, NEGR1, NES, NET1, NEXN, NFKB1, NFKBIA, NFKBID, NFKBIZ, NKG7, NME5, NNMT, NOSTRIN, NOTCH3, NPC2, NPHP1, NPM1, NPNT, NR4A2, NR4A3, NRP2, NTM, NTRK2, NTRK3, NUDC, NUDT4, OCIAD2, ODF2L, OGN, OLFM1, OMD, OSR2, OVGP1, PAG1, PAK1, PALMD, PAM, PAMR1, PAPPA, PARD6B, PARD6G, PARM1, PARP14, PARP8, PAX8, PCDH7, PCDH9, PDE10A, PDE3A, PDE4B, PDE4D, PDE5A, PDE8B, PDGFA, PDGFRL, PDK4, PDLIM1, PDLIM3, PDLIM5, PDPN, PECAM1, PER2, PERP, PGAP1, PGR, PHACTR1, PHACTR2, PHLDA1, PHLDB2, PID1, PIEZO2, PIK3C2A, PIM1, PIM2, PIM3, PKP2, PLA2R1, PLAC9, PLAT, PLAUR, PLCB4, PLEK, PLEKHO1, PLIN2, PLN, PLSCR4, PLXDC2, PMEPA1, PODXL, POLR1F, POSTN, POU2F2, PPA1, PPFIBP1, PPIC, PPIL6, PPM1K, PPP1R14A, PPP2R2B, PRDX5, PRELP, PRKAR2B, PRKCB, PRKG1, PRKX, PRLR, PROCR, PROX1, PRSS23, PRUNE2, PTGER4, PTGS2, PTN, PTP4A2, PTPN14, PTPN22, PTPN7, PTPRB, PTPRC, PTPRE, PTPRM, PYHIN1, QPRT, RAB11FIP1, RACK1, RAMP2, RANBP2, RAPGEF5, RARRES1, RASD1, RASGEF1B, RASSF5, RASSF9, RBBP8, RBM47, RBP1, RCAN1, RCAN2, RCAN3, RCSD1, REL, RERG, RERGL, RGCC, RGS1, RGS10, RGS16, RGS2, RGS5, RHOB, RHOH, RHOU, RILPL2, RIPOR2, RNASET2, RNF152, RNPC3, RPL10A, RPL12, RPL28, RPL29, RPL31, RPL36, RPL39, RPL5, RPL7A, RPLP0, RPLP1, RPS12, RPS14, RPS18, RPS19, RPS2, RPS21, RPS28, RPS3, RPS4X, RPS6, RPS8, RPS9, RPSA, RRAD, RSPH1, RSPO3, RUNX1, RUNX3, S100A10, S100A11, S100A16, S100A4, SAMSN1, SAT1, SCGB2A1, SCN7A, SDC4, SDCBP, SEC14L1, SEL1L3, SEMA3A, SEMA3B, SEMA3C, SEMA3D, SEMA4A, SEMA5A, SEMA6A, SERPINB1, SERPINE2, SERPINI1, SERTM1, SFRP1, SFRP4, SGIP1, SGK1, SGMS2, SH3BGRL3, SH3YL1, SIPA1L1, SKAP1, SLA, SLAMF7, SLC16A9, SLC20A1, SLC24A1, SLC25A25, SLC2A3, SLC34A2, SLC38A1, SLC40A1, SLC44A4, SLC7A2, SLC7A8, SLFN5, SLIT2, SLIT3, SLMAP, SLPI, SMAD1, SMAP2, SMIM22, SNAI2, SNCG, SOD2, SORBS1, SORBS2, SORT1, SOX4, SPA17, SPAG1, SPAG16, SPAG17, SPATA18, SPEF2, SPEN, SPINT2, SPMIP6, SPON1, SPON2, SPRY1, SPTBN1, SRGAP3, SRGN, SSR4, STAT4, STC1, STK17A, STK17B, STK33, STK4, STMN1, STOM, STX3, STXBP6, SULF1, SVEP1, SWAP70, SYAP1, SYK, SYNE2, SYNGR2, SYNM, SYNPO2, SYTL2, SYTL3, TACSTD2, TAF1D, TAGAP, TAGLN, TAMALIN, TAP1, TBC1D1, TC2N, TCEAL2, TCEAL7, TCTN1, TEX9, TFF3, TFPI, TFPI2, TFRC, TGFBI, TGFBR2, TGM2, THBS1, THBS2, THSD4, THSD7A, THY1, TIAM1, TIMP1, TJP1, TM4SF1, TMEM100, TMEM154, TMEM176A, TMEM70, TMOD3, TMSB10, TNF, TNFAIP2, TNFAIP3, TNFAIP6, TNFAIP8, TNFRSF10D, TNFRSF12A, TNFRSF1B, TNFSF10, TNFSF13B, TOB1, TPD52L1, TPM1, TPM2, TPM3, TPM4, TPPP3, TPRKB, TPSAB1, TPSB2, TPST2, TPT1, TRAT1, TRIB1, TRIM56, TSC22D1, TSC22D2, TSC22D3, TSHZ2, TSPAN1, TSPAN2, TSPAN3, TSPAN5, TSPAN6, TTC39C, TTLL7, TTN, TUBA1A, TUBA1C, TUBA4A, TUBB4B, TWIST2, TXN, TXNIP, TYROBP, UACA, UAP1, UBALD2, UCP2, UGCG, USP53, VAMP8, VCAN, VCL, VEGFA, VEGFC, VMP1, VWA5A, WARS1, WDFY4, WDR54, WEE1, WFDC2, WNT4, WT1, WTIP, WWC1, WWTR1, XAF1, XBP1, XCL1, YWHAH, ZC3HAV1, ZCCHC12, ZDBF2, ZFHX3, ZFHX4, ZFP36L1, ZFP36L2, ZNF141, ZNF331

Column: NIHMS2004230-supplement-Supplementary_Table_S2.xlsx-DEG_list_for_cell_clusters-Stroma
Genes (93): ADM, ALCAM, ALDH1A2, ANK2, AR, ARL4D, BTG3, CACNA1D, CAMK2N1, CCBE1, CD248, CDKN1C, CHCHD10, CHGB, CKB, COL14A1, COL1A1, COL3A1, CRABP2, CRISPLD2, CTSK, CYP1B1, DNAJB1, DUSP14, EGR3, EMX2, ERRFI1, ESR1, F3, FGF7, FMO3, FOXL2, GEM, GPRC5A, H1-0, HERPUD1, HOMER1, HOXA7, HSP90AA1, HSPH1, ID1, ID3, IER2, IL1R1, JUN, KRT19, LAMA4, LDLR, LONRF2, LRRC17, MAFB, MARCKSL1, MDK, MLF1, NFKBIA, NPM1, OGN, OMD, OSR2, PAPPA, PER2, PGR, PLIN2, POSTN, PPM1K, PRLR, QPRT, RARRES1, RASD1, RBP1, RGS5, RPL5, RPS3, RPS8, SDCBP, SEMA5A, SFRP1, SFRP4, SLC7A8, SPON1, TCEAL7, TGM2, TMEM176A, TNFAIP6, TPM4, TSC22D1, TUBA1A, TUBB4B, TWIST2, WEE1, WNT4, XBP1, ZNF331

Column: NIHMS2004230-supplement-Supplementary_Table_S2.xlsx-DEG_list_for_cell_clusters-Stroma_1
Genes (99): ABCA10, ABCA6, ABCA8, ABCA9, ABI3BP, ADD3, ADH1B, ADM, ANGPTL1, ANXA2, AOX1, APOD, ASPN, BICC1, C16orf89, C3, C7, CAMK2N1, CCDC80, CD34, CFD, CFH, CHRDL1, CITED2, COL12A1, COL14A1, COL1A1, COL1A2, COLEC12, CST3, CTSK, CXCL12, CXCL14, CYB5A, CYP1B1, DCN, DHRS3, DNAJB1, DPT, EPB41L2, F3, FBN1, FGF7, FLRT2, FMO2, FSTL1, G0S2, GAS1, GLUL, GPC3, GPNMB, GPRC5A, GSN, IER2, IGF1, IGFBP3, IGFBP5, IGFBP6, JUN, KCNN3, LUM, MAPK10, MATN2, MGP, MGST1, MSX1, MYC, NEGR1, OGN, OMD, PDGFRL, PID1, PLAC9, PRELP, PTN, RARRES1, RERG, RGS2, RSPO3, S100A4, SCN7A, SFRP1, SLIT2, SLIT3, SOD2, SPON2, SPRY1, SPTBN1, SVEP1, TFPI2, THBS2, THY1, TIMP1, TNFSF13B, TSHZ2, TXNIP, ZFHX4, ZFP36L1, ZFP36L2

Column: NIHMS2004230-supplement-Supplementary_Table_S2.xlsx-DEG_list_for_cell_clusters-Stroma_2
Genes (80): ABCA10, ABCA8, ABLIM1, ADM, ALCAM, ALDH1A2, ANO1, AR, BHLHE41, CACNA1D, CCBE1, CD248, CDKN1C, CHCHD10, CHGB, COL14A1, COL1A1, COL3A1, CRABP2, CTSK, DCN, EMX2, ESR1, EXPH5, F3, FGF7, FMO3, FOXL2, GADD45G, H1-0, HGF, HOXA7, HSP90B1, IER2, IGF1, ITGBL1, ITM2C, JUN, LEPR, LRRC17, LUM, MAFB, MDK, MMP11, OGN, OMD, OSR2, PAPPA, PGR, PID1, POSTN, PRLR, PTN, QPRT, RACK1, RARRES1, RASD1, RBP1, RGS5, RPL5, RPS3, RPS8, RPSA, SEMA5A, SFRP1, SFRP4, SGIP1, SLIT2, SNAI2, SOX4, SPON1, SPRY1, SYNPO2, TGM2, TMEM100, TMEM176A, TSC22D1, TWIST2, VCAN, WNT4

Column: NIHMS2004230-supplement-Supplementary_Table_S2.xlsx-DEG_list_for_cell_clusters-Stroma_3
Genes (95): ABCA6, ABCA8, ABCA9, ABHD5, ADAMTS4, ADAMTS5, ADH1B, AHCYL1, AKAP9, ANK2, ANKRD26, B3GALNT2, C3, CACNA1D, CCDC80, CCND2, CMYA5, COL12A1, CRISPLD2, CRYBG1, CYP1B1, DAAM1, DMD, DNAJA4, ELL2, ERRFI1, ESR1, F3, FBN1, FLRT2, FSTL1, GAS1, GATA6, GPRC5A, GSN, GTF2I, HBA2, HES1, HSPH1, IGF1R, IGSF10, INSR, ITGB8, ITPR2, JMJD1C, JUN, KIF21A, LAMA4, LAMB1, LONRF2, MAP2K3, MAPK10, MMP19, MT-ND4, NABP1, NAMPT, NFKBIZ, OSR2, PCDH9, PDE10A, PGAP1, PGR, PLA2R1, PLXDC2, RANBP2, RNPC3, SCN7A, SEMA3B, SEMA3C, SEMA4A, SLC16A9, SLC20A1, SLC7A8, SLIT2, SOD2, SOX4, SPEN, SVEP1, THBS1, THBS2, THSD4, TNFAIP2, TRIM56, TSC22D2, UACA, USP53, VEGFA, VMP1, WEE1, WT1, XAF1, ZC3HAV1, ZDBF2, ZFP36L1, ZFP36L2

Column: NIHMS2004230-supplement-Supplementary_Table_S2.xlsx-DEG_list_for_cell_clusters-Stroma_4
Genes (99): ABCA8, ABCA9, ABI3BP, ABLIM1, ACKR3, ADAMTS5, ADAMTSL1, ADD3, ADH1B, ANXA1, ANXA2, ANXA4, AOX1, APOD, C16orf89, C17orf58, C3, CCDC80, CD248, CD34, CD55, CFD, CFH, CHRDL1, COL12A1, COL1A1, COL1A2, COLEC12, CPE, CREB5, CST3, CTSK, CXCL14, DCLK1, DCN, DENND2B, DHRS3, DPT, DSE, EPB41L2, F3, FBN1, FLRT2, FSTL1, G0S2, GAS1, GAS7, GLUL, GPNMB, GSN, HAS2, HTRA3, ID3, IGFBP3, IGFBP5, IGFBP6, LAMA4, LRRC17, LUM, MAP1B, MARCKS, MEDAG, MGP, MGST1, NAV1, NEGR1, NTM, OGN, OMD, PAM, PAMR1, PDGFRL, PID1, PLAC9, PLXDC2, PPIC, PRELP, PROCR, PRSS23, RSPO3, S100A10, S100A11, S100A4, SEMA3C, SLPI, SPON2, SPTBN1, SULF1, TFPI, TFPI2, THY1, TIMP1, TPPP3, TSC22D3, TUBA1A, TXNIP, UAP1, VCAN, VEGFA

Column: NIHMS2004230-supplement-Supplementary_Table_S2.xlsx-DEG_list_for_cell_clusters-Pericytes_vascular
Genes (100): A2M, ACKR3, ACTA2, ACTN1, ACTN4, ADAMTS1, ADGRL3, ADIRF, AKAP12, APOLD1, ARL5B, ATP1B3, AVPR1A, BHLHE40, C12orf75, CASQ2, CAV1, CAV2, CCDC3, CD9, CDKN1A, CPE, CREM, CRIM1, CRIP2, CRISPLD2, CRYAB, CSRP2, CYCS, DSTN, EDIL3, ETS2, FILIP1L, FLNA, FRZB, GADD45B, GPRC5C, GZF1, HSPB1, ID4, IGFBP7, IL6, ITGA8, ITIH5, JAG1, KCNAB1, LBH, LMOD1, LPP, MAP1B, MCAM, MIDN, MT1A, MT1E, MT1M, MT2A, MYC, MYH11, MYL9, NET1, NEXN, NOTCH3, NR4A2, NR4A3, NTRK2, NTRK3, PDE3A, PDE5A, PDGFA, PDK4, PDLIM3, PHLDB2, PLAC9, PLEKHO1, PLN, PMEPA1, PPP1R14A, PRKG1, PTN, RCAN2, RERGL, RHOB, RNF152, RRAD, S100A4, SERPINI1, SLC7A2, SLIT3, SNCG, SORBS2, SYNM, TAGLN, TBC1D1, TOB1, TPM1, TPM2, WTIP, ZFHX3, ZNF141, ZNF331

Column: NIHMS2004230-supplement-Supplementary_Table_S2.xlsx-DEG_list_for_cell_clusters-Pericytes_vascular_1
Genes (99): A2M, ACTA2, ACTN1, ACTN4, ADGRL3, ADIRF, ANGPT1, BCAM, C12orf75, CASQ2, CAV1, CAV2, CCDC3, CD9, CNN1, COL14A1, COL18A1, CPE, CRIM1, CRIP2, CRYAB, CSRP2, DMD, DSTN, EDIL3, ENAH, EPAS1, FBXO32, FLNA, FRZB, GADD45B, GADD45G, HES1, HSPA1A, HSPA1B, HSPB1, ID4, IGFBP7, INPP4B, ITGA8, ITIH5, JAG1, KCNAB1, KCNMA1, LBH, LMOD1, LPP, MAP1B, MCAM, MEF2C, MGLL, MT1E, MT1M, MT2A, MTHFD2, MYH11, MYL9, NET1, NEXN, NOTCH3, NPNT, NTRK2, NTRK3, PDE3A, PDE5A, PDGFA, PDLIM3, PDLIM5, PHLDB2, PLAC9, PLN, PPP1R14A, PRKG1, PTN, RCAN2, RERGL, RHOB, RRAD, S100A4, SERPINI1, SLC7A2, SLIT3, SLMAP, SNCG, SORBS2, SORT1, SYNM, SYNPO2, SYTL2, TAGLN, TBC1D1, TOB1, TPM1, TPM2, TTLL7, VCL, WTIP, YWHAH, ZFHX3

Column: NIHMS2004230-supplement-Supplementary_Table_S2.xlsx-DEG_list_for_cell_clusters-Pericytes_vascular_2
Genes (100): A2M, ABCC9, ACTA2, ACTN1, ACTN4, ADAMTS1, ADAMTS4, ADGRL3, ADIRF, AKAP12, ANGPT1, ANGPTL1, APOLD1, ATF3, AVPR1A, C12orf75, CAV1, CAV2, CCDC3, CCL2, CDKN1A, CNN1, COL14A1, CPE, CRIM1, CRISPLD2, CRYAB, CSRP2, DMD, DSTN, EDIL3, EDNRA, ENAH, EPAS1, FHL2, FILIP1, FILIP1L, FLNA, FRZB, GADD45B, HSPA1A, HSPB1, ID4, IGFBP5, IGFBP7, INPP4B, ITGA8, ITIH5, JAG1, KCNMA1, LMOD1, LPP, MAP1B, MCAM, MGLL, MT1A, MT1E, MT1M, MT2A, MYC, MYH11, MYL9, MYLK, NEXN, NOTCH3, NR4A3, NTRK2, NTRK3, PARM1, PDE5A, PDGFA, PDK4, PDLIM3, PHLDB2, PLN, PMEPA1, PPP1R14A, PRKG1, RCAN2, RERGL, RGS16, RHOB, RRAD, SLC7A2, SLIT3, SLMAP, SNCG, SORBS1, SORBS2, SYNM, SYNPO2, SYTL2, TAGLN, THBS1, TPM1, TPM2, TTLL7, VCL, ZFHX3, ZNF141

Column: NIHMS2004230-supplement-Supplementary_Table_S2.xlsx-DEG_list_for_cell_clusters-Endothelial
Genes (99): A2M, ABCB1, ADAMTS9, ADGRL4, APOLD1, ATP1A1, B2M, CALCRL, CAVIN2, CD34, CD74, CD93, CLU, CTSC, CYYR1, EGR3, ELK3, EMCN, EMP1, EN1, ENG, EPAS1, ERG, ETS2, FAM107A, FAM13C, FLT1, GBP1, GIMAP4, GIMAP7, GJA1, GNG11, GPM6A, HEG1, HLA-B, HLA-DPA1, HLA-DPB1, HLA-DQA1, HLA-DQB1, HLA-DRA, HLA-DRB1, HLA-DRB5, HLA-E, ICAM1, ID1, ID3, IFI16, IFI27, IFI44L, IFIT3, IL33, ITGA6, ITM2A, JAM2, KCTD12, KDR, LDB2, LEPR, LIFR, LPAR6, LXN, MGST2, MX1, NCOA7, NFKBIA, NOSTRIN, OLFM1, PALMD, PDLIM1, PECAM1, PIK3C2A, PLAT, PTPRB, RAMP2, RCAN1, RHOU, SDCBP, SEC14L1, SLC25A25, SLC2A3, SLFN5, SPRY1, SPTBN1, STOM, SYNE2, TAMALIN, TGFBR2, TM4SF1, TMEM70, TMSB10, TNFRSF10D, TNFSF10, TPD52L1, TPM3, TRIB1, TSHZ2, TXNIP, UGCG, WARS1

Column: NIHMS2004230-supplement-Supplementary_Table_S2.xlsx-DEG_list_for_cell_clusters-Endothelial_1
Genes (101): A2M, ABI3BP, ADAMTS1, ADGRL4, APOLD1, ARL15, BHLHE40, CAV1, CAVIN2, CCND1, CD93, CFH, COBLL1, CRIP2, CTTNBP2NL, CXCL12, CXCL2, CYYR1, DOCK9, DUSP6, EDN1, EFNB2, EGR2, EGR3, EMCN, EMP1, EN2, ENPP2, EPAS1, ERG, FAM107A, FLNB, FLT1, FN1, FNIP2, GAS6, GIMAP4, GIMAP7, HBEGF, HEG1, HLA-B, HLA-E, ICAM2, ID1, IFI27, IFI44L, IFI6, IFIT3, IGFBP3, ISG15, ITPR2, JAG1, JAM2, JCAD, KCTD12, LAP3, LDB2, LEPR, LIMCH1, LPCAT2, LRRFIP1, LTC4S, MAST4, MECOM, MX1, NEDD9, NES, NNMT, PALMD, PARP14, PECAM1, PLCB4, PODXL, PPA1, PTGS2, PTPN14, PTPRB, PTPRM, RAMP2, RAPGEF5, RCAN1, SAT1, SEC14L1, SERPINE2, SPTBN1, SRGN, STC1, STOM, SULF1, SYNE2, TAMALIN, THSD7A, TJP1, TM4SF1, TMSB10, TSPAN2, UACA, VEGFC, WARS1, WWTR1, XAF1

Column: NIHMS2004230-supplement-Supplementary_Table_S2.xlsx-DEG_list_for_cell_clusters-Endothelial_2
Genes (100): A2M, ABCB1, ACTG1, ADIRF, ANXA1, ANXA2, APOLD1, B2M, BCL10, C1orf115, CARD16, CAV1, CAVIN2, CD74, CLU, CST3, CTSC, CYYR1, DUSP23, ELK3, EMCN, EMP1, ENG, EPAS1, ERG, ETS2, FAM107A, FAM13C, FLT1, GBP1, GIMAP4, GIMAP7, GNG11, HBA2, HLA-B, HLA-DPA1, HLA-DPB1, HLA-DQA1, HLA-DQB1, HLA-DRA, HLA-DRB1, HLA-DRB5, HLA-E, ICAM2, ID1, ID3, IFI27, IFIT3, IL33, ITGA6, ITM2A, JAM2, KIAA0319L, LDB2, LIFR, LPAR6, LXN, MARCKSL1, MGST2, MPZL2, NCOA7, NFKBIA, NOSTRIN, OCIAD2, OLFM1, OVGP1, PALMD, PDLIM1, PECAM1, PHACTR2, PLAT, PRSS23, RACK1, RAMP2, RCAN1, RPL28, RPS28, S100A10, S100A16, SDCBP, SLC25A25, SPRY1, STC1, STOM, TAMALIN, TAP1, TGFBR2, TIAM1, TM4SF1, TMEM70, TMSB10, TNFSF10, TPD52L1, TPM3, TPRKB, TPST2, TPT1, TXN, TXNIP, UGCG

Column: NIHMS2004230-supplement-Supplementary_Table_S2.xlsx-DEG_list_for_cell_clusters-Endothelial_3
Genes (99): A2M, ABCB1, ACTA2, ACTN1, ADAMTS1, ADAMTS9, ADGRL4, ADIRF, APOLD1, ARL5B, ATF3, C12orf75, CALCRL, CAV1, CAVIN2, CD93, CDKN1A, CLU, CNN1, CPE, CRIP2, CRYAB, CSRP2, CYYR1, DLC1, DSTN, EMCN, EMP1, ENAH, ENPP2, EPAS1, ETS2, FILIP1, FLNA, FLT1, GADD45B, GIMAP7, GNAQ, HLA-E, ICAM1, ID1, ID3, ID4, IFI27, IFI44L, IFIT3, IGFBP7, IL33, ITGA6, ITGA8, ITM2A, JAM2, LDB2, LEPR, LIFR, LPP, LRRFIP1, MCAM, MEF2C, MIDN, MT1A, MT1M, MT2A, MYH11, MYL9, MYLK, NCOA7, NES, NEXN, NNMT, NOSTRIN, NTRK2, PDLIM3, PECAM1, PIK3C2A, PLN, PPP1R14A, RAMP2, RCAN1, RERGL, SEC14L1, SLC25A25, SLC2A3, SLFN5, SLMAP, SNCG, SORBS2, STOM, SYNE2, SYNPO2, TAGLN, TGFBR2, TM4SF1, TNFRSF10D, TPD52L1, TPM1, TPM2, UGCG, XAF1

Column: NIHMS2004230-supplement-Supplementary_Table_S2.xlsx-DEG_list_for_cell_clusters-Lymphatic_endothelial
Genes (100): ABI3BP, ADD3, AFAP1L1, AKAP12, ANGPT2, ANXA2, ARHGAP29, ARL4A, B2M, CALCRL, CAVIN2, CCL21, CD36, CD9, CHRDL1, CNKSR3, COLEC12, CRIP2, CTSH, DKK3, DSP, DUSP6, EDNRB, EFNA5, ELK3, EMCN, EPB41L2, ERG, F8, FABP5, FAM107B, FRMD4B, FSCN1, GIMAP4, GIMAP7, GJA1, GMFG, GNG11, GPM6A, HLA-B, HLA-E, IGF1, IGFBP7, KDR, KLF6, KLHL4, LAPTM5, LAYN, LDB2, LIMS1, LYN, LYVE1, MAF, MAN1A1, MARCKS, MARCKSL1, MGST2, MMRN1, MPP7, MYH10, NNMT, NRP2, NUDT4, PARD6G, PDPN, PECAM1, PIEZO2, PLSCR4, PODXL, PPFIBP1, PROCR, PROX1, PRSS23, PTPRE, RAB11FIP1, RAMP2, RASSF9, RGS16, S100A10, S100A16, SDCBP, SEMA3A, SEMA3D, SEMA6A, SLC24A1, SLC38A1, SMAD1, SPTBN1, SRGAP3, STMN1, TC2N, TFF3, TFPI, TGFBR2, TM4SF1, TMSB10, TPM3, TSPAN5, TTN, WARS1

Column: NIHMS2004230-supplement-Supplementary_Table_S2.xlsx-DEG_list_for_cell_clusters-Secretory_epithelial
Genes (97): AFDN, ASRGL1, ASS1, BCAM, BICD1, BIRC3, C19orf33, CCL2, CCND1, CD24, CD9, CDH1, CLDN1, CLDN3, CLDN4, CLU, CMTM6, CP, CXCL2, DAPL1, DMKN, DSP, EHF, EIF3M, ELF3, ENO1, EPCAM, ERP27, EZR, FBXO21, FOLR1, GADD45A, GALNT3, GSTP1, HINT1, HMGA1, HMGN1, HSPD1, IGF2BP2, IMPDH2, ITGB8, KIAA1217, KLF5, KRT18, KRT19, KRT7, KRT8, LYPD1, MAL2, MDK, MSLN, NPM1, OVGP1, PARD6B, PAX8, PERP, PKP2, PPA1, PPP2R2B, RBM47, RNASET2, RPL10A, RPL12, RPL28, RPL29, RPL31, RPL36, RPL39, RPL7A, RPLP0, RPS12, RPS14, RPS18, RPS19, RPS2, RPS21, RPS4X, RPS6, RPS9, RPSA, SCGB2A1, SDC4, SGMS2, SH3YL1, SLC34A2, SLC7A2, SLPI, SPINT2, SRGAP3, TACSTD2, TAF1D, TNFRSF12A, TUBA1C, USP53, VMP1, WFDC2, WWC1

Column: NIHMS2004230-supplement-Supplementary_Table_S2.xlsx-DEG_list_for_cell_clusters-Ciliated_epithelial
Genes (100): AFDN, AK1, ARHGAP18, BLCAP, CAPS, CCDC146, CCDC170, CCDC30, CD24, CDH1, CDHR3, CEP126, CETN2, CFAP210, CFAP43, CFAP44, CFAP53, CFAP70, CIB1, CLDN3, CLDN4, CLXN, CMTM6, CYSTM1, DNAAF1, DNAAF11, DNAH11, DNAH12, DNAH6, DNAH7, DNAH9, DPY30, DRC3, DRC9, DSP, DTHD1, DYNC2H1, DYNLRB2, DYNLT1, EFCAB10, EFHC1, EHF, ELF3, EPCAM, ERGIC3, EZR, FAM229B, FHAD1, FOLR1, G0S2, HMGN3, HYDIN, IFT22, IFT25, IFT57, IK, KIF21A, KIF9, KRT18, KRT19, KRT8, LRRC23, LRRIQ1, MLF1, MNS1, MORN2, NME5, NPHP1, NUDC, ODF2L, PERP, PPIL6, PRDX5, RSPH1, S100A11, SCGB2A1, SLC44A4, SLPI, SMIM22, SPA17, SPAG1, SPAG16, SPAG17, SPATA18, SPEF2, SPINT2, SPMIP6, STK33, TCTN1, TEX9, TFF3, TPPP3, TSPAN1, TSPAN3, TSPAN6, TUBB4B, TXN, VAMP8, WDR54, WFDC2

Column: NIHMS2004230-supplement-Supplementary_Table_S2.xlsx-DEG_list_for_cell_clusters-T_and_NK
Genes (98): ACAP1, ADGRE5, ALOX5AP, ANXA1, APBB1IP, ARAP2, ARHGDIB, ARL4C, B2M, CCL3, CCL4, CCL5, CD2, CD247, CD37, CD3D, CD3E, CD3G, CD44, CD48, CD52, CD53, CD69, CD8A, CD96, CDC42SE2, CLEC2B, CLEC2D, CORO1A, CREM, CRTAM, CST7, CXCR4, CYBA, CYTIP, DUSP2, DUSP4, ELF1, EMB, ETS1, EVI2B, EZR, FYB1, GMFG, GNG2, GPR183, GZMA, GZMK, HCLS1, HCST, HLA-B, IFNG, IKZF3, IL10RA, IL2RG, IL32, IL7R, ISG20, ITGA4, KLF6, KLRB1, KLRD1, LCP1, LEPROTL1, LSP1, LTB, METRNL, NKG7, PARP8, PDE4B, PTGER4, PTPN22, PTPRC, PYHIN1, RGCC, RGS1, RHOH, RUNX3, SAMSN1, SH3BGRL3, SKAP1, SLA, SLC38A1, SMAP2, SRGN, STAT4, STK17A, STK17B, STK4, SYTL3, TAGAP, TNF, TNFAIP3, TNFRSF1B, TSC22D3, TUBA4A, XCL1, ZFP36L2

Column: NIHMS2004230-supplement-Supplementary_Table_S2.xlsx-DEG_list_for_cell_clusters-T_and_NK_1
Genes (97): ABRACL, ACAP1, ALOX5AP, ANKRD28, ANXA1, APBB1IP, ARHGDIB, ARL4A, ARL4C, B2M, CAMK4, CD2, CD37, CD3D, CD3E, CD3G, CD44, CD48, CD52, CD53, CD69, CD96, CDC14A, CDC42SE2, CLEC2D, CORO1A, CREM, CRYBG1, CXCR4, CYBA, CYTIP, DOCK10, DOCK8, DPP4, ELF1, EMB, ETS1, EZR, FAM107B, FYB1, GMFG, GNG2, GPR183, HCST, HLA-B, IKZF1, IL2RG, IL32, IL7R, ITGA4, ITK, JAML, KLF6, KLRB1, LAPTM5, LCP1, LEPROTL1, LTB, MGAT4A, MYBL1, ODF2L, PARP8, PDE4B, PDE4D, PHLDA1, PTGER4, PTPN22, PTPRC, RAB11FIP1, RCAN3, RGCC, RGS1, RPL28, RPLP1, RPS12, RUNX3, S100A4, SAMSN1, SH3BGRL3, SLC38A1, SMAP2, SRGN, STAT4, STK17B, STK4, SYTL3, TAGAP, TNF, TNFAIP3, TNFAIP8, TNFRSF1B, TPT1, TRAT1, TSC22D3, TTC39C, UCP2, ZFP36L2

Column: NIHMS2004230-supplement-Supplementary_Table_S2.xlsx-DEG_list_for_cell_clusters-T_and_NK_2
Genes (97): ADGRE5, ALOX5AP, ANXA1, ARHGDIB, ARL4C, B2M, CCL4, CCL5, CD2, CD37, CD3D, CD3E, CD3G, CD44, CD48, CD52, CD53, CD69, CD8A, CD96, CDC42SE2, CLEC2B, CLEC2D, CORO1A, CREM, CRTAM, CST7, CXCR4, CYBA, CYTIP, DOCK8, DUSP2, DUSP4, ELF1, EMB, ETS1, EZR, FYB1, GMFG, GNG2, GPR183, GZMA, GZMK, HCST, HLA-B, ID2, IFNG, IKZF1, IKZF3, IL2RG, IL32, IL7R, ISG20, ITGA4, KLF6, KLRB1, KLRD1, LCP1, LEPROTL1, LSP1, LTB, METRNL, MYBL1, NKG7, PARP8, PDE4B, PDE4D, PHLDA1, PTGER4, PTPN22, PTPRC, REL, RGCC, RGS1, RHOH, RUNX3, S100A4, SAMSN1, SH3BGRL3, SKAP1, SLA, SLC38A1, SMAP2, SRGN, STAT4, STK17A, STK17B, STK4, SYTL3, TAGAP, TNFAIP3, TNFRSF1B, TSC22D3, TTC39C, TUBA4A, XCL1, ZFP36L2
